Gene lists read by software from the paper's tables and supplementary files (Rummagene). Names were converted to human gene symbols, whatever the organism studied; row order is not kept.

Genes (16): INHBE JAG2 ERN1 FCMR KRT80 IGFBP3 KRT6B ADARB1 PLK2 IFIT3 RPS7 GADD45B GPR37L1 BCL3 TGFA IFIT2
Column: ijms-24-03747.nxml--Gene_Symbol
Caption: were unique for MCF7-WT, MCF7-ERβ1 and MCF7-ERβ2 cells, respectively (Table 3, Table 4 and **Table 5**)  List of cell-death-related genes differentially expressed only in MCF7-ERβ2 cellsSIX4KRT80GPR37L1BCL3JAG2PLK2IGFBP3ADARB1CXCL12INHBEIFIT2GADD45BRPS7ERN1FCMRKRT6BIFIT3TGFA

Paper: PMC9959521
